Paper: PMC6712880
Source: Rummagene, which extracts columns of genes from supplementary tables. Genes are given as human symbols even where the study used another organism, and not in the table's order.

Column: 13075_2019_1978_MOESM3_ESM.docx-0-Gene
Caption: genes in MS and 252 genes in YBL with PTWAS < 0.05 (Additional file **3**)  Table S3. TWAS identified significant genes in MS for chondropathies. (DOCX 29 kb)
Genes (136): CFAP126, PEPD, CSTB, ZNF589, MTCH2, FPGT, ACOX2, CEP76, HAUS4, TUSC1, NDUFAF1, ELK4, NCKIPSD, PHYHD1, TP53I13, MMP24, RPL7L1, AUH, ATIC, FDX1, ATP5F1C, TCP11L1, MAPRE3, MOB3C, DHFR, RASL10B, GNAL, ALPK3, NDUFA10, NME6, TUBGCP2, CHURC1, PCMTD2, FAM149B1, CDC25A, ATP6V1E2, ARMC1, ACADM, GOLGA8B, LCA5L, AKAP11, EIF6, MTFR1L, USP20, PDCL3, TOR1A, BCL7C, CGREF1, PSMD5, SRRD, B4GALT1, RAP1A, TRIM66, NUDT2, CDIN1, PBLD, LSS, NDFIP1, TTC3, HIBCH, MMP24OS, MFF, TRPT1, RMDN3, HMOX2, MED4, USP19, SMIM20, GBA2, POLB, CTDP1, PSMA6, FNDC5, EXOSC5, CLHC1, DNALI1, GLTP, ANKRD44, FGFRL1, PHLPP2, NSA2, PLOD2, C9orf78, STIMATE, TAF1B, POLR2J3, BORCS8, GALNT16, ECD, C1QTNF4, ABHD8, GGT7, PLEKHA1, TRIP11, WASHC2C, NEU3, ZNF605, KHK, L3HYPDH, IMPACT, POLI, GCNT4, CDPF1, TOMM7, BLMH, MTFR1, RASA4B, WASHC4, NUDT13, MEAF6, AGA, GPR108, TNNI3, PTGR1, TMEM101, WDR11, CLYBL, RXRA, TMX3, PCNX4, PDCD1LG2, PDHX, C15orf40, RWDD1, ANKRD10, ACCS, TYMS, KDM2B, RSRC1, RAB29, NCLN, SCYL3, SH3GLB2, IFT88, ADIPOR1, AK3

Column: 13075_2019_Article_1978.nxml--Gene
Caption: 10 candidate genes identified for knee OA, CT, and SDH are listed in Table **2**  The top 10 candidate genes detected by TWAS and mRNA expression profile analysis for knee OA, CT, and SDHTissueKnee OACSF1RMSCCDK5R1MMP24ARMC1NCK1NME6DDX20SCARB1CTETS1PFKFB3CHURC1TRMT112PLEKHA1AFF3S100PPSMC5C1QTNF4SDHZNF195HBG2VAMP4
Genes (20): NUDT13, SH3GLB2, CHURC1, ADIPOR1, TAF1B, RSRC1, NDUFA10, TRIM66, NSA2, ACADM, NDFIP1, KHK, AGA, MTFR1, PHLPP2, FAM149B1, FPGT, NME6, ARMC1, NUDT2

Column: 13075_2019_Article_1978.nxml--Chondropathies
Genes (21): ETS1, ZNF195, PSMC5, PFKFB3, PLEKHA1, NME6, CHURC1, SCARB1, MMP24, CDK5R1, S100P, VAMP4, CSF1R, DDX20, AFF3, HBG2, C1QTNF4, MSC, TRMT112, ARMC1, NCK1

Column: 13075_2019_1978_MOESM4_ESM.docx-0-Gene
Caption: in YBL with PTWAS < 0.05 (Additional file 3: Table S3, and Additional file **4**)  Table S4. TWAS identified significant genes in YBL for chondropathies. (DOCX 34 kb)
Genes (249): MSC, CMBL, SIRPB1, RAB12, COPG2, ADRB2, CD300LB, SUPV3L1, ISG15, DNAJC27, SLC38A7, DDX20, EFEMP2, DOK4, PSMC5, VPS29, MBOAT2, RPGRIP1, ELOVL5, SH3GLB2, SEC62, RCSD1, SPTBN5, SACK1H, PHF19, LY6E, BLOC1S2, ALDH16A1, NCK1, EEF1AKMT1, FBXO33, HSF2, ZNF33B, CDCA4, TREML2, ANXA6, SIRT4, ARMC1, SAV1, VPREB3, VAMP4, BFSP1, TRMT112, DHRS9, RBM26, NOXA1, NSUN2, LPXN, SLC33A1, RAPGEFL1, PRKCD, RHOQ, ATOX1, NME6, CRACR2B, VNN2, CDK5R1, ICAM2, SNRPN, MEGF9, SHKBP1, CRIPT, MTX3, CDKN1B, P4HTM, CSNK2A2, FAM177A1, KCTD15, FBXO3, VENTX, CAMK2D, ZNF410, GFM1, SMPDL3A, ZYG11B, ETV3, CPT2, PIK3CG, CLDN23, SCOC, DHTKD1, ETS1, ACADM, ADA2, SH2B3, S100P, INTS6, DUSP16, CSNK1D, ZNF195, MYO1D, DCP2, ZNF525, DDX18, SPOCK2, HAL, BBS4, CPPED1, SSH2, EIF3F, FCN1, HEATR6, TOMM40L, RSRC1, MERTK, NUDT13, CGGBP1, MRPS16, WDR6, MTFR1, CEBPZ, PFKFB3, RNASE6, EXOSC2, CDCA7L, YWHAH, KDM5B, PTGER2, CDC42SE2, TAF1B, PYM1, COX4I1, PAICS, GSDME, KHK, ATP10A, AEN, NDUFA10, FLII, METTL2B, NRDC, POLG2, DHRS1, XRN2, TSPAN15, PID1, SESTD1, ZNF721, ATXN1L, CENPK, ERCC3, NDFIP1, VIM, SLC26A6, TBXAS1, RBM47, RNF144B, SLC33A2, NTAQ1, APPL2, DOCK10, SRGN, CHURC1, SFXN4, ALDH2, MALT1, RAB6A, DHRS7, TFPT, JSRP1, SIPA1L2, LYSMD1, GCHFR, DUSP6, CORO7, UTP4, CHCHD5, TRIM66, EID1, ODC1, CSF1R, PSMD2, ACVR2B, SLC12A7, HBP1, HBG2, AACS, SRP19, ANKIB1, LIX1L, FPGT, WFS1, HSF1, NUDT2, METAP2, KAT2B, ESD, UBE2R2, GOLGA8A, CCDC146, ZHX2, ARIH1, AGA, METTL8, SCARB1, PDCD2, GHRL, PPP1R15A, LYRM7, ADIPOR1, GFI1, SAMD4B, LIME1, SIGMAR1, GPD2, ROMO1, TPD52, NUP214, ABHD15, SRP54, ZNF613, POFUT4, ISCU, BZW2, ARIH2, MAPKBP1, CUL1, COG5, LILRB4, ASAH1, RASGRP1, FLVCR2, LIN7A, PHLPP2, NSA2, CCNB1IP1, CLIP2, AFF3, FAM149B1, AP2B1, DPY19L2, CRK, PRDM8, MFHAS1, TARS1, ANKLE2, PRDX1, IER5, VCP, DHFR2, HM13, FPR2, USP8, POLRMT, SNURF, SLC37A1, ZNF683, MTMR10, PLAGL2

Column: 13075_2019_1978_MOESM5_ESM.docx-0-Genes
Caption: we detected 84 overlapped genes shared by TWAS and mRNA expression profiling (Additional file **5**)  Table S5. Interative analyses identified candidate genes for knee OA. (DOCX 26 kb)
Genes (84): SNRPN, AUH, COPG2, TRPT1, MEAF6, WASHC2C, ALDH16A1, SPOCK2, FGFRL1, ESD, HM13, LIX1L, FNDC5, USP19, TBXAS1, ARMC1, CDC25A, HSF1, FAM177A1, PBLD, CEBPZ, PRKCD, UBE2R2, ODC1, VPREB3, SHKBP1, RAB29, HAUS4, CSNK2A2, PAICS, NDUFA10, C1QTNF4, METAP2, AGA, CCNB1IP1, ADA2, NDUFAF1, CSNK1D, NSUN2, DDX20, BCL7C, ABHD8, CDIN1, RWDD1, NME6, PFKFB3, C9orf78, C15orf40, SCOC, FDX1, DDX18, TCP11L1, CRK, CORO7, CDK5R1, ANKRD10, KCTD15, ABHD15, CSTB, TSPAN15, ETS1, VPS29, SIRPB1, DHRS9, ZNF589, RPL7L1, DHRS1, ERCC3, DHRS7, MSC, ARIH1, MMP24, CSF1R, SESTD1, GCHFR, NSA2, PDCL3, TOMM7, ACCS, SFXN4, CHURC1, NCK1, SCARB1, PRDX1

Column: 13075_2019_1978_MOESM6_ESM.docx-0-gene
Caption: CT, 10 overlapped genes were shared by TWAS and mRNA expression profiling (Additional file **6**)  Table S6. Interative analyses identified causal genes for cartilage tumor. (DOCX 16 kb)
Genes (10): SRGN, S100P, TRMT112, ETS1, PSMC5, C1QTNF4, CHURC1, PFKFB3, AFF3, PLEKHA1
